Paper: PMC8966408
Gene lists read by software from the paper's tables and supplementary files (Rummagene). Names were converted to human gene symbols, whatever the organism studied; row order is not kept.

Column: fonc-12-763464.nxml--Gene
Caption: USA as previously described (29). Primers for TET1, TET2, TET3, RPL13a, YWHAZ and RPLO (**Table 1**)  Primer Sequences used for qRT-PCRTET1TET2TET3ERαERβPGRARRPL13aYWHAZRPLO
Genes (6): AR, PGR, TET1, TET2, TET3, YWHAZ
